Paper: PMC8902245 (part 2 of 2)
Source: Rummagene, which extracts columns of genes from supplementary tables. Genes are given as human symbols even where the study used another organism, and not in the table's order.

Column: Table_3.xlsx-Sheet1-Unnamed_84
Caption: Click here for additional data file
Genes (17): ANKRD10 CARD6 CPLANE1 CRACR2B H2AC20 HCST KRT40 MAPK15 PRKAR2B RBAK-RBAKDN REXO4 SH2D1B SNRNP25 ST6GAL1 STEAP1B TRA2B TSPYL5

Column: Table_3.xlsx-Sheet1-Unnamed_85
Caption: Click here for additional data file
Genes (15): FASTKD3 H2BC21 KCNT1 KLHDC9 MED30 OTULIN RAB20 RELN SHOX2 SKIL TMEM204 TMEM80 UPK1A WIPF2 ZNF707

Column: Table_3.xlsx-Sheet1-Unnamed_86
Caption: Click here for additional data file
Genes (13): CARD9 FAHD1 H4C14 HNRNPUL1 IRX1 KRT25 NAXD OR10J5 PSMC2 SI SLC2A2 TMEM67 ZNF622

Column: Table_3.xlsx-Sheet1-Unnamed_87
Caption: Click here for additional data file
Genes (16): ABCB5 ANO9 DDX31 FAM234A HLTF LMBRD2 MTDH PIP5K1A PTPN12 SACK1H SIAH2 SLC7A9 SPEF2 TMEM278 UGGT2 UHMK1

Column: Table_3.xlsx-Sheet1-Unnamed_88
Caption: Click here for additional data file
Genes (15): ADAMTS12 ANXA9 C1QTNF3 FAM221A FCRLB FNDC10 KRT28 MAP4K1 MRPL41 PCID2 PKHD1L1 RFC2 SOX2 ST6GAL1 WDR24

Column: Table_3.xlsx-Sheet1-Unnamed_89
Caption: Click here for additional data file
Genes (15): B4GALNT4 CCL24 EHMT1 ITGA10 ITLN2 KLHL1 KRT24 MACC1 MROH2B ROPN1L SKIL SSR3 TP53INP1 TRAF7 ZFP30

Column: Table_3.xlsx-Sheet1-Unnamed_90
Caption: Click here for additional data file
Genes (14): ADAM15 AGMO CCDC183 CSMD3 EGFLAM FAM78B GATD1 HAGHL MED10 RBM26 SIRT2 SLC2A2 SRI SST

Column: Table_3.xlsx-Sheet1-Unnamed_91
Caption: Click here for additional data file
Genes (11): ARHGAP30 CARD6 CISD3 HLTF METTL26 MRGPRG NADK2 PEX11B SLC26A7 SRPK2 UPF3A

Column: Table_3.xlsx-Sheet1-Unnamed_92
Caption: Click here for additional data file
Genes (16): CDK11A CFAP126 CTHRC1 GSDMA KRTAP5-1 MCRIP2 OTULIN POGLUT2 SELENBP1 SIPA1L3 SOX2 STX1A TFRC TMEM141 UGT3A1 ZFP41

Column: Table_3.xlsx-Sheet1-Unnamed_93
Caption: Click here for additional data file
Genes (14): CAPSL CARS2 GNPTG GPIHBP1 HAUS5 KRTAP5-3 MSL1 OSR2 PRPF3 SLC35E2B SSR3 SYPL1 THPO ZNF622

Column: Table_3.xlsx-Sheet1-Unnamed_94
Caption: Click here for additional data file
Genes (15): CFAP90 CIBAR1 KRT27 KRTAP5-4 LMBRD2 NRBP2 OBI1 PLD3 RHOT2 SAPCD2 SEC22B SEC62 SPATA46 SST TAC1

Column: Table_3.xlsx-Sheet1-Unnamed_95
Caption: Click here for additional data file
Genes (15): ATPSCKMT C1QTNF3 CCDC190 CHD1L CRPPA GRTP1 IFITM5 NDUFAF6 OR4F29 TAF6 TM4SF4 TMEM250 ZNF345 ZNF517 ZNF598

Column: Table_3.xlsx-Sheet1-Unnamed_96
Caption: Click here for additional data file
Genes (13): ABRA BORA CLIP3 CLRN1 CMBL FCRL6 MROH2B PDE4DIP STAC2 TFDP2 TFR2 UAP1L1 WDR97

Column: Table_3.xlsx-Sheet1-Unnamed_97
Caption: Click here for additional data file
Genes (14): ARRDC1 CATSPERQ DNAJC21 EGFLAM IFITM10 KCNAB1 KRT26 LSM14A SETDB1 SLITRK6 SPSB3 TFRC TRIP6 VSIG8

Column: Table_3.xlsx-Sheet1-Unnamed_98
Caption: Click here for additional data file
Genes (14): ANKRD46 C1orf226 DPH7 FXR1 GAPDHS NADK2 RPUSD1 SPATC1 SPMAP1 THPO TMTC4 TTC23L UBAP2L VGF

Column: Table_3.xlsx-Sheet1-Unnamed_99
Caption: Click here for additional data file
Genes (12): ABHD13 ARL5C CFAP418 KRTAP5-5 SEC62 SV2A TMEM203 TP63 TSR3 UGT3A1 ZAN ZBTB32

Column: Table_3.xlsx-Sheet1-Unnamed_100
Caption: Click here for additional data file
Genes (15): CAPSL CHRD DENND4B EIF3K EIF4H KRT39 KRTAP5-2 LRRC52 MAFA TM4SF4 UGT3A2 VPS13B WFIKKN1 ZIC5 ZMYND19

Column: Table_3.xlsx-Sheet1-Unnamed_101
Caption: Click here for additional data file
Genes (14): B3GALNT1 C8orf82 CLIP2 GGACT KRTAP5-6 LGALS13 LRRC72 NACC2 NIM1K NOXO1 RBM8A TMEM74 TRPC1 UBE2QL1

Column: Table_3.xlsx-Sheet1-Unnamed_102
Caption: Click here for additional data file
Genes (13): CCDC78 CFAP90 CLRN1 CYP2S1 GPR179 LAT2 LRRC24 PIERCE1 RANBP3L SCAMP3 SLC30A8 TEX30 TNFSF10

Column: Table_3.xlsx-Sheet1-Unnamed_103
Caption: Click here for additional data file
Genes (13): ADPRHL1 ATPSCKMT FBXO47 GMPS LCN8 RICTOR RNF151 SERTAD3 SF3B4 SNX31 TTC34 WNT2 ZIC1

Column: Table_3.xlsx-Sheet1-Unnamed_104
Caption: Click here for additional data file
Genes (12): CMBL DIPK1B EIF2B5 KCNAB1 MROH6 PIAS3 PRR35 RIMOC1 SERTAD1 SLITRK1 TMEM64 YWHAG

Column: Table_3.xlsx-Sheet1-Unnamed_105
Caption: Click here for additional data file
Genes (13): DNAJC21 ERICH5 FBXL16 FXR1 HAX1 KCTD12 KRTAP4-11 PCP4L1 SCX SLC34A3 USP13 ZNF3 ZNF571

Column: Table_3.xlsx-Sheet1-Unnamed_106
Caption: Click here for additional data file
Genes (10): CAMSAP1 CLDN1 KRTAP4-8 LSR SEMA6C TEX29 TP63 TRIQK TTC23L ZKSCAN1

Column: Table_3.xlsx-Sheet1-Unnamed_107
Caption: Click here for additional data file
Genes (10): CHRD DPY19L4 FXYD7 INS-IGF2 KRTAP2-2 MAP3K13 MROH1 POLR3C WDR90 ZSCAN21

Column: Table_3.xlsx-Sheet1-Unnamed_108
Caption: Click here for additional data file
Genes (13): B3GALNT1 EME2 FBXO43 FXYD5 KRTAP9-1 MAMDC4 MUC5B SLAIN1 SLC33A1 TSTD1 TXNIP UGT3A2 ZP3

Column: Table_3.xlsx-Sheet1-Unnamed_109
Caption: Click here for additional data file
Genes (12): ADIPOQ LCN6 MEIOB MTERF1 NIM1K PLCXD3 PMVK RAB4B RSPO2 SPACA7 TBC1D3 TNFSF10

Column: Table_3.xlsx-Sheet1-Unnamed_110
Caption: Click here for additional data file
Genes (9): ADAMTS16 AK8 ENTREP3 GMPS HCN1 NPW PAF1 RNF113B RUBCN

Column: Table_3.xlsx-Sheet1-Unnamed_111
Caption: Click here for additional data file
Genes (10): BRICD5 C5orf34 ECE2 EIF2B5 JTB RANBP3L RBM12B SARS2 STKLD1 TFPI2

Column: Table_3.xlsx-Sheet1-Unnamed_112
Caption: Click here for additional data file
Genes (12): ANXA2R GDF6 GPATCH1 GPR180 MTMR11 PGP QSOX2 RICTOR SCX ST7 TSC22D2 USP13

Column: Table_3.xlsx-Sheet1-Unnamed_113
Caption: Click here for additional data file
Genes (10): BRD3OS CCDC166 CLDN1 COMMD6 KRTAP4-9 MLLT11 NHLRC4 P2RY14 SAMD4B TRRAP

Column: Table_3.xlsx-Sheet1-Unnamed_114
Caption: Click here for additional data file
Genes (9): CLYBL DMAC2 FZD1 KRTAP4-7 LCN12 MAP3K13 SLC27A3 SMC4 UQCC4

Column: Table_3.xlsx-Sheet1-Unnamed_115
Caption: Click here for additional data file
Genes (12): AARD ABCC5 EPOP FZD9 JMJD8 MARCHF11 MED29 METTL21C PAXX RIMOC1 SLC33A1 TDRKH

Column: Table_3.xlsx-Sheet1-Unnamed_116
Caption: Click here for additional data file
Genes (7): ADIPOQ CD160 FKBP6 NALCN PSENEN TNK2 TPRN

Column: Table_3.xlsx-Sheet1-Unnamed_117
Caption: Click here for additional data file
Genes (9): ALG3 BUD31 C1QTNF8 CELF3 CHST2 GLT6D1 HS6ST3 LRRC3C ZNF302

Column: Table_3.xlsx-Sheet1-Unnamed_118
Caption: Click here for additional data file
Genes (9): DAOA KCNMB2 KRTAP16-1 LIN37 PNPLA7 PTX4 RUBCN SGCE VPS45

Column: Table_3.xlsx-Sheet1-Unnamed_120
Caption: Click here for additional data file
Genes (7): ANKRD33B BAZ1B CLDN16 ENTPD8 LGALS14 RPRD2 TSC22D2

Column: Table_3.xlsx-Sheet1-Unnamed_121
Caption: Click here for additional data file
Genes (8): CCDC154 CLDN12 EXOSC5 LCN15 P2RY14 PDCD10 PLCXD3 SNAPIN

Column: Table_3.xlsx-Sheet1-Unnamed_122
Caption: Click here for additional data file
Genes (8): AJM1 AP4M1 HCN1 LRFN1 LRRC69 RNF13 RUSC1 SMC4

Column: Table_3.xlsx-Sheet1-Unnamed_123
Caption: Click here for additional data file
Genes (8): ABCC5 BCL7B C5orf34 CA14 CHAMP1 GRAMD1A LRRC26 SLITRK3

Column: Table_3.xlsx-Sheet1-Unnamed_124
Caption: Click here for additional data file
Genes (8): ANXA2R MYMK NBPF14 NLGN1 PMPCB TNK2 UBAC2 ZFP14

Column: Table_3.xlsx-Sheet1-Unnamed_125
Caption: Click here for additional data file
Genes (6): ALG3 ATP5MF LCN9 LTAP1 NCBP2 ZNF529

Column: Table_3.xlsx-Sheet1-Unnamed_126
Caption: Click here for additional data file
Genes (7): CCDC152 CHTOP GTF2IRD1 KCNMB2 PLCH1 PRX TMEM255B

Column: Table_3.xlsx-Sheet1-Unnamed_127
Caption: Click here for additional data file
Genes (6): IGF2BP2 LCE2B LCNL1 SEMA3E SPTBN4 TNIK

Column: Table_3.xlsx-Sheet1-Unnamed_128
Caption: Click here for additional data file
Genes (6): CLDN16 DOCK4 HAMP MARCHF11 MCF2L2 SLC39A1

Column: Table_3.xlsx-Sheet1-Unnamed_129
Caption: Click here for additional data file
Genes (6): ATP11B CATSPERG CIMIP2A MAGI2 PDCD10 RNF115

Column: Table_3.xlsx-Sheet1-Unnamed_130
Caption: Click here for additional data file
Genes (6): POM121 PRODH2 RNF13 SOHLH1 TMOD4 VPS8

Column: Table_3.xlsx-Sheet1-Unnamed_132
Caption: Click here for additional data file
Genes (6): C19orf33 CRNN LCN10 MUC12 NLGN1 WWTR1

Column: Table_3.xlsx-Sheet1-Unnamed_133
Caption: Click here for additional data file
Genes (6): ARPC1B BOLA1 CHST8 NCBP2 STPG3 TIPARP

Column: Table_3.xlsx-Sheet1-Unnamed_134
Caption: Click here for additional data file
Genes (7): ANKRD33B NAMPT NRARP PLCH1 PLEKHG2 UBXN7 ZBTB7B

Column: Table_3.xlsx-Sheet1-Unnamed_135
Caption: Click here for additional data file
Genes (7): AKAP9 APH1A ARHGEF26 FAM163B KCTD15 MZT1 TNIK

Column: Table_3.xlsx-Sheet1-Unnamed_136
Caption: Click here for additional data file
Genes (6): FSBP GPR160 MCF2L2 PLEKHO1 RASA4 RBM42

Column: Table_3.xlsx-Sheet1-Unnamed_137
Caption: Click here for additional data file
Genes (5): ACP6 ATP11B FETUB LRFN3 SLC25A13

Column: Table_3.xlsx-Sheet1-Unnamed_138
Caption: Click here for additional data file
Genes (7): GPHRB IGFLR1 LAMP3 LRRC17 LRTM3 RNF224 U2SURP

Column: Table_3.xlsx-Sheet1-Unnamed_139
Caption: Click here for additional data file
Genes (5): COQ8B KCNMB3 OAZ3 POP7 VPS8

Column: Table_3.xlsx-Sheet1-Unnamed_140
Caption: Click here for additional data file
Genes (6): ACAP2 BET1 CCDC152 CCNP DPM3 SERP1

Column: Table_3.xlsx-Sheet1-Unnamed_142
Caption: Click here for additional data file
Genes (6): ADAMTSL4 GPR171 ITPKC RNF208 SEMA3A TIPARP

Column: Table_3.xlsx-Sheet1-Unnamed_143
Caption: Click here for additional data file
Genes (6): B9D2 COG5 CRCT1 DNLZ SCHIP1 UBXN7

Column: Table_3.xlsx-Sheet1-Unnamed_144
Caption: Click here for additional data file
Genes (6): ARHGEF26 C1orf56 NALF1 NMD3 WDR87 ZNHIT1

Column: Table_3.xlsx-Sheet1-Unnamed_145
Caption: Click here for additional data file
Genes (5): COMMD2 KIRREL2 MSTO1 PCOLCE2 SEMA3C

Column: Table_3.xlsx-Sheet1-Unnamed_146
Caption: Click here for additional data file
Genes (5): ANKRD27 ARPC1A GOLPH3L GPR160 ZNF639

Column: Table_3.xlsx-Sheet1-Unnamed_147
Caption: Click here for additional data file
Genes (5): FETUB PDCD2L RSRC1 SH2B2 YY1AP1

Column: Table_3.xlsx-Sheet1-Unnamed_148
Caption: Click here for additional data file
Genes (5): LAMP3 PEX5L STAG3 UBE2Q1 ZNF527

Column: Table_3.xlsx-Sheet1-Unnamed_149
Caption: Click here for additional data file
Genes (5): FGL2 KCNMB3 MINDY1 SELENOT ZNF607

Column: Table_3.xlsx-Sheet1-Unnamed_150
Caption: Click here for additional data file
Genes (5): ASH1L CPSF4 DNAJB11 NFKBID SERP1

Column: Table_3.xlsx-Sheet1-Unnamed_151
Caption: Click here for additional data file
Genes (5): CEP89 DBF4 GOLIM4 LENEP P2RY13

Column: Table_3.xlsx-Sheet1-Unnamed_152
Caption: Click here for additional data file
Genes (5): COPS6 GPR171 GPR87 SLC50A1 ZNF382

Column: Table_3.xlsx-Sheet1-Unnamed_153
Caption: Click here for additional data file
Genes (5): CDC42SE1 DCUN1D1 DUS4L SCHIP1 ZNF566

Column: Table_3.xlsx-Sheet1-Unnamed_154
Caption: Click here for additional data file
Genes (6): ALKBH6 BIVM-ERCC5 KLHL24 NMD3 OTUD7B ZNF277

Column: Table_3.xlsx-Sheet1-Unnamed_156
Caption: Click here for additional data file
Genes (5): ATP8B2 PDAP1 TBCCD1 ZNF30 ZNF639

Column: Table_3.xlsx-Sheet1-Unnamed_158
Caption: Click here for additional data file
Genes (5): ABCF3 CCDC97 LAMB4 PBXIP1 PEX5L

Column: Table_3.xlsx-Sheet1-Unnamed_159
Caption: Click here for additional data file
Genes (5): LMTK2 LSG1 S100A14 SELENOT YIF1B

Column: Table_3.xlsx-Sheet1-Unnamed_160
Caption: Click here for additional data file
Genes (5): DNAJB11 FAAP24 GATAD2B PARL POMZP3

Column: Table_3.xlsx-Sheet1-Unnamed_161
Caption: Click here for additional data file
Genes (5): CGN MFN1 P2RY13 PEG10 TDRD12

Column: Table_3.xlsx-Sheet1-Unnamed_162
Caption: Click here for additional data file
Genes (5): GPR87 YEATS2 ZKSCAN5 ZNF461 ZNF687

Column: Table_3.xlsx-Sheet1-Unnamed_163
Caption: Click here for additional data file
Genes (5): CLDN15 DCUN1D1 HCN3 MYNN ZNF585B

Column: Table_3.xlsx-Sheet1-Unnamed_164
Caption: Click here for additional data file
Genes (5): BRI3 EIF5A2 PRUNE1 TIMM50 XRN1

Column: Table_3.xlsx-Sheet1-Unnamed_165
Caption: Click here for additional data file
Genes (5): KLHL24 MRPL9 SHKBP1 SUCNR1 TECPR1

Column: Table_3.xlsx-Sheet1-Unnamed_166
Caption: Click here for additional data file
Genes (5): DMKN INTS3 MCCC1 PIGX PTCD1

Column: Table_3.xlsx-Sheet1-Unnamed_167
Caption: Click here for additional data file
Genes (5): LXN PPP1R14A SCNM1 TBCCD1 TES

Column: Table_3.xlsx-Sheet1-Unnamed_168
Caption: Click here for additional data file
Genes (5): CCNL1 EGLN2 FBXO24 P3H2 TIPE2

Column: Table_3.xlsx-Sheet1-Unnamed_169
Caption: Click here for additional data file
Genes (5): ABCF3 C1orf54 FBXO17 PLAAT1 TBL2

Column: Table_3.xlsx-Sheet1-Unnamed_170
Caption: Click here for additional data file
Genes (5): ARHGAP33 LSG1 MRPL47 STEAP1 TRIM46

Column: Table_3.xlsx-Sheet1-Unnamed_171
Caption: Click here for additional data file
Genes (5): HBP1 NCEH1 PARL RASGRP4 TARS2

Column: Table_3.xlsx-Sheet1-Unnamed_172
Caption: Click here for additional data file
Genes (5): DNAJC2 FLAD1 IFT80 MFN1 ZNF573

Column: Table_3.xlsx-Sheet1-Unnamed_173
Caption: Click here for additional data file
Genes (5): PCLO SLC7A14 SNX27 WDR88 YEATS2

Column: Table_3.xlsx-Sheet1-Unnamed_174
Caption: Click here for additional data file
Genes (5): ANP32E EID2B MDFIC MYNN SENP2

Column: Table_3.xlsx-Sheet1-Unnamed_175
Caption: Click here for additional data file
Genes (5): EIF5A2 GNB4 HORMAD1 PILRB WTIP

Column: Table_3.xlsx-Sheet1-Unnamed_176
Caption: Click here for additional data file
Genes (5): PILRA POLR3GL RTP4 SUCNR1 ZNF792

Column: Table_3.xlsx-Sheet1-Unnamed_177
Caption: Click here for additional data file
Genes (5): HSPB6 LCE3D MAGEF1 MCCC1 PNPLA8

Column: Table_3.xlsx-Sheet1-Unnamed_178
Caption: Click here for additional data file
Genes (5): AQP10 FIS1 LXN RINL ZMAT3

Column: Table_3.xlsx-Sheet1-Unnamed_179
Caption: Click here for additional data file
Genes (5): CCNL1 FBXO27 MFSD1 MLXIPL PYGO2

Column: Table_3.xlsx-Sheet1-Unnamed_180
Caption: Click here for additional data file
Genes (5): ACTL6B C19orf47 FNDC3B NUP210L PLSCR2

Column: Table_3.xlsx-Sheet1-Unnamed_181
Caption: Click here for additional data file
Genes (5): LYPD4 P2RY12 PGLYRP3 PLSCR4 SRRT

Column: Table_3.xlsx-Sheet1-Unnamed_183
Caption: Click here for additional data file
Genes (5): ASB4 MRPL47 THEM4 VEPH1 ZNF420

Column: Table_3.xlsx-Sheet1-Unnamed_184
Caption: Click here for additional data file
Genes (5): GABPB2 NAA38 NCEH1 TBL1XR1 ZNF565

Column: Table_3.xlsx-Sheet1-Unnamed_185
Caption: Click here for additional data file
Genes (5): ADAM22 IFT80 TCHHL1 TSLIG3C ZBBX

Column: Table_3.xlsx-Sheet1-Unnamed_186
Caption: Click here for additional data file
Genes (5): CAPN12 GSAP LRRC31 RPTN SLC7A14

Column: Table_3.xlsx-Sheet1-Unnamed_187
Caption: Click here for additional data file
Genes (5): GPR85 LGALS16 MAP6D1 SENP2 TDRD10

Column: Table_3.xlsx-Sheet1-Unnamed_189
Caption: Click here for additional data file
Genes (5): ANKIB1 ARL14 H3C14 RTP4 ZNF599

Column: Table_3.xlsx-Sheet1-Unnamed_190
Caption: Click here for additional data file
Genes (5): DCST2 FAM187B MAGEF1 PIGZ PUS7

Column: Table_3.xlsx-Sheet1-Unnamed_191
Caption: Click here for additional data file
Genes (5): LIX1L LRRN3 PROSER3 SPATA16 ZMAT3

Column: Table_3.xlsx-Sheet1-Unnamed_192
Caption: Click here for additional data file
Genes (5): CROT EIF2A MFSD1 S100A16 ZNF569

Column: Table_3.xlsx-Sheet1-Unnamed_193
Caption: Click here for additional data file
Genes (5): ALKBH4 B3GNT5 CREB3L4 FNDC3B ZNF570

Column: Table_3.xlsx-Sheet1-Unnamed_194
Caption: Click here for additional data file
Genes (5): CIART DRC9 P2RY12 SAMD9 ZNF567

Column: Table_3.xlsx-Sheet1-Unnamed_195
Caption: Click here for additional data file
Genes (5): ATP13A3 ATP13A4 HJV ZCWPW1 ZNF383

Column: Table_3.xlsx-Sheet1-Unnamed_197
Caption: Click here for additional data file
Genes (5): EID2 HPS3 LELP1 PPP1R9A TBL1XR1

Column: Table_3.xlsx-Sheet1-Unnamed_198
Caption: Click here for additional data file
Genes (5): ACTRT3 DCST1 VPS50 ZBBX ZNF780B

Column: Table_3.xlsx-Sheet1-Unnamed_200
Caption: Click here for additional data file
Genes (5): KMT2E LRCH3 MAP6D1 SPRR4 SYNE4

Column: Table_3.xlsx-Sheet1-Unnamed_201
Caption: Click here for additional data file
Genes (5): BAIAP2L1 CEP19 PHC3 PPIAL4A ZNF540

Column: Table_3.xlsx-Sheet1-Unnamed_203
Caption: Click here for additional data file
Genes (5): BCAP29 GGN LCE4A LMLN PIGZ

Column: Table_3.xlsx-Sheet1-Unnamed_204
Caption: Click here for additional data file
Genes (5): KLHL6 MEPCE NBPF11 SPATA16 THAP8

Column: Table_3.xlsx-Sheet1-Unnamed_205
Caption: Click here for additional data file
Genes (5): ANKRD7 EIF2A NUDT17 U2AF1L4 VWA5B2

Column: Table_3.xlsx-Sheet1-Unnamed_206
Caption: Click here for additional data file
Genes (5): B3GNT5 IFNL2 KRTCAP2 SLC12A9 TMEM41A

Column: Table_3.xlsx-Sheet1-Unnamed_207
Caption: Click here for additional data file
Genes (5): CRTC2 IFNL3 SDHAF3 TMEM44 ZIC4

Column: Table_3.xlsx-Sheet1-Unnamed_209
Caption: Click here for additional data file
Genes (5): ATP13A4 CAMK2N2 PHTF2 RIIAD1 ZNF780A

Column: Table_3.xlsx-Sheet1-Unnamed_210
Caption: Click here for additional data file
Genes (5): ACTMAP FYTTD1 RHBDD2 THEM5 TM4SF19

Column: Table_3.xlsx-Sheet1-Unnamed_211
Caption: Click here for additional data file
Genes (5): CCDC146 HPS3 NBPF15 SCGB2B2 TM4SF18

Column: Table_3.xlsx-Sheet1-Unnamed_212
Caption: Click here for additional data file
Genes (5): ACTRT3 ANKRD34A GATAD1 RPL39L WDR62

Column: Table_3.xlsx-Sheet1-Unnamed_217
Caption: Click here for additional data file
Genes (5): FAM131A GIGYF1 LMLN S100A7A ZNF181

Column: Table_3.xlsx-Sheet1-Unnamed_218
Caption: Click here for additional data file
Genes (5): IFT22 KLHL6 LINGO4 ZDHHC19 ZNF260

Column: Table_3.xlsx-Sheet1-Unnamed_219
Caption: Click here for additional data file
Genes (5): CYP3A43 LCE1A LRRC15 VWA5B2 ZNF546

Column: Table_3.xlsx-Sheet1-Unnamed_220
Caption: Click here for additional data file
Genes (5): CASD1 FAM43A LCE1B TMEM41A ZNF850

Column: Table_3.xlsx-Sheet1-Unnamed_221
Caption: Click here for additional data file
Genes (5): ERICH6 LCE1C NCCRP1 TMEM44 ZNF655

Column: Table_3.xlsx-Sheet1-Unnamed_223
Caption: Click here for additional data file
Genes (5): CAMK2N2 LCE1E LEUTX RTP1 TMEM243

Column: Table_3.xlsx-Sheet1-Unnamed_224
Caption: Click here for additional data file
Genes (5): LCE1F SELENOV STEAP4 TM4SF19 TTC14

Column: Table_3.xlsx-Sheet1-Unnamed_225
Caption: Click here for additional data file
Genes (5): GAL3ST4 LCE2A PPM1L SBSN TM4SF18

Column: Table_3.xlsx-Sheet1-Unnamed_226
Caption: Click here for additional data file
Genes (5): LCE2C PRKRIP1 RPL39L WDR49 ZNF829

Column: Table_3.xlsx-Sheet1-Unnamed_227
Caption: Click here for additional data file
Genes (5): CFAP69 LCE2D LRRC34 MED12L ZNF568

Column: Table_3.xlsx-Sheet1-Unnamed_229
Caption: Click here for additional data file
Genes (5): DNAJC19 LCE3B ORAI2 RGS9BP XXYLT1

Column: Table_3.xlsx-Sheet1-Unnamed_238
Caption: Click here for additional data file
Genes (5): FLG2 HTR3C TMEM120A TMEM91 TTC14

Column: Table_3.xlsx-Sheet1-Unnamed_241
Caption: Click here for additional data file
Genes (5): H2BC18 LRRC34 RBM48 RPL22L1 SDHAF1

Column: Table_7.xlsx-Sheet1-Supplementary_Table7_Distribution_of_alteration_types_in_NSCLC_n_191; Table_7.xlsx-Sheet1-Supplementary_Table7_Distribution_of_alteration_types_in_LUAD_n_177
Caption: Click here for additional data file
Genes (14): AKT1 ATM BRAF CDKN2A EGFR ERBB2 FGFR3 IDH1 IDH2 KRAS MAP2K1 MTOR NRAS PIK3CA

Column: Table_7.xlsx-Sheet1-Supplementary_Table7_Distribution_of_alteration_types_in_LUSC_n_14
Caption: Click here for additional data file
Genes (6): CDKN2A EGFR IDH1 KRAS NRAS PIK3CA
